Source: Rummagene, which extracts columns of genes from supplementary tables. Genes are given as human symbols even where the study used another organism, and not in the table's order.

Genes (5): CCND1, GPX4, KRT10, MT-CO2, SLC7A11
Column: v1.xml-Table_1-Gene

Paper: PMC13509653
